Paper: PMC3712200 (part 2 of 2)
Source: Rummagene, which extracts columns of genes from supplementary tables. Genes are given as human symbols even where the study used another organism, and not in the table's order.

Column: 584604.f1.pdf-30-ZNF542
Genes (79): AFTPH, TBX21, SULT1B1, CBLL1, MAEA, CBX4, PNO1, ZSCAN9, HMGCS1, CAMSAP3, ZNF263, KATNA1, ANKRD33B, MAGEA1, KMT5B, SERTAD3, PLEKHF2, ZNF827, ZNF121, ZNHIT6, GPRC5B, CPEB3, NRF1, ZBTB40, GLIS3, KDM6A, SYNJ1, RIIAD1, WDR43, KLF2, GPR146, ZBTB43, EYA3, ZMYM5, SDE2, RLF, TAP2, MIDN, CYP1A1, KIAA0753, BICDL2, TRIO, NAB2, MAGEA2B, PIK3IP1, TENT5B, SLC1A3, ZNF530, LY6G5B, ZNF223, DDI2, GPR84, PLEKHO2, DUSP8, ZNF35, ZNF227, OLR1, AHR, RUBCN, DEFB136, SNW1, ATF6, MECP2, DRC11L, SERTAD1, SPRED3, RAD18, GTPBP4, YTHDF3, FAM53C, ZNF586, NEURL3, IFNL2, DLX2, IKZF5, ELK1, MED21, ZBTB7B, ZNF134

Column: 584604.f1.pdf-31-TEX10
Genes (74): JDP2, RINL, ARHGDIB, CANT1, WWP2, MAPK8IP2, ZNF207, RASL11A, IL17C, RASD1, PSPH, TRA2A, SMOC1, COL6A5, H4C6, TAOK2, TCTA, EMX2, PLEKHA4, H3C15, NINJ2, PRPH, CLMP, GINS1, CYP8B1, PIK3R3, GPATCH2, PLK2, TP53BP1, IVNS1ABP, GDF11, CGN, ZNF222, FKBP5, TMEM233, SRSF2, FASTKD5, IBSP, FBLN5, GFER, MEIOC, ZNF670, PDE11A, CFHR4, ABHD1, GYPE, IGIP, H4C15, EVI2B, VEZT, EZH2, CENPL, TENT5C, CD82, HACD4, DKK1, MED26, SRRM1, HCST, FDXACB1, DHCR24, ZMAT1, RHOB, PCDHGB3, DAPK2, JMJD7, PCSK9, CALCR, STK11, GDA, TYSND1, KRT23, SH3PXD2A, HES1

Column: 584604.f1.pdf-32-LOC100131000
Genes (70): FKBP15, SLC43A2, HDX, FAM47B, H2AC13, ANK2, PCBP3, GBA1, MMRN1, MRAS, SHROOM2, AFF3, RFTN1, GPR82, NRGN, CDKN2C, HHEX, RAB36, EPHB3, WTAP, ARNT2, ZNF512, H2AC16, C6orf52, ACTRT1, SLC45A4, PGBD4, MED12, SH2D3C, HIC1, TMEM182, GRID2IP, ADD1, ZNF316, NDUFAF6, KATNAL2, SYT8, FABP12, C6orf62, OR56A1, BCL9, SRSF6, DNAJA1, OAZ2, ZNF280A, GPRASP1, RAD51, NTF4, ARMS2, CYFIP2, SRSF7, TSPAN10, TMEM114, FUS, EPOP, GMIP, APLNR, HASPIN, THY1, ETNK2, SUSD5, GPR160, MBLAC1, EXT1, FAM222A, ANKRD34B, PLIN2, CNN2, HNRNPDL, ZSCAN26

Column: 584604.f1.pdf-33-LOC729683
Genes (65): TBC1D4, HEYL, STING1, TUSC1, EDNRB, APOA4, SUPT16H, ITIH1, LIMS2, GLI3, TFCP2L1, FBXO25, CCDC191, PEX12, MANF, TRERF1, PRR29, SAPCD2, ZBTB14, NAP1L2, MAPK8IP1, FBXO41, ABHD11, RFC2, CCNO, ZNF777, NUTM2B, PRR19, ALPK3, HOMER2, GALNT18, H1-7, BIN1, STON1-GTF2A1L, RBMXL2, ANKRD2, RTL5, ACOT11, PROK2, LUZP2, SLC4A2, BLOC1S4, ZSCAN32, PAQR4, OTUB2, FLVCR2, MTG1, QTGAL, SRR, STIMATE, ZNF239, CALHM2, PIP5K1C, GJC3, TANGO2, XYLB, TLX2, LILRA1, PF4V1, QNG1, C19orf47, LACTB2, FAM117A, ZNF524, H1-5

Column: 584604.f1.pdf-34-SHMT2
Genes (77): CLTCL1, CHRNB1, PPIP5K2, ZNF862, FZD8, ZNF823, FAABTP, MKNK2, CPNE4, WDR35, PANK1, TMEM129, CYP2R1, CEP19, C6orf120, S100PBP, NUDT6, ZFP64, CCDC25, HDHD2, NBN, TASOR, FBXL4, METTL25B, EIF2S2, GTPBP3, FAM217B, MARF1, TMCO6, TIMM21, MED11, GGCT, MNX1, TUBGCP5, SIPA1, BMP6, IRAK1BP1, DLG3, LURAP1L, FOXL2NB, RIN1, FAM216A, MND1, SLC16A5, CCDC90B, BCR, MBLAC2, GFOD1, MAT2A, ARL3, CYP24A1, EID2B, ABCC5, LIAS, EPS8L2, CELSR2, CXXC4, WIPI1, B3GNT9, AKR1A1, MTIF2, CBX8, FAM117B, SLC35B4, ANKRD50, REP15, XYLT2, ELF3, CDC7, IRAK4, PRMT2, ENDOG, OSGEPL1, TMTC4, NARS2, CAMK2G, ZNF33B

Column: 584604.f1.pdf-35-STRADB
Genes (73): NAIP, ZBTB47, C2orf68, SCRN3, HEMK2, ITPKB, ARV1, RPUSD3, LYPLAL1, DMAC1, GTF3A, MRPS25, ABTB3, HEATR3, BMPR2, FZD4, P3H4, TFB1M, PIK3C2B, MEN1, LGSN, STEAP2, SGF29, TCEAL8, ZNF837, GPR135, RPTOR, ZNF30, SLX4, ACOXL, ANKRD27, ASCC1, TNFRSF1A, PIN4, C5orf24, MAVS, DENND10, ZNF500, POLR3B, EHD3, ANKRD36, ZFP14, HIKESHI, ITGB4, RAP2B, DHFR2, SKP2, FAM177B, TRIM66, PPP1R3D, COMMD3, OXSM, SNX33, RCCD1, COQ5, NUDT7, FAM20C, SPACA9, PLXND1, USP18, WDR24, PRAG1, JRKL, HEATR5A, CLDN23, NR1H3, HORMAD1, RNF26, TSEN2, METTL25, ACTR3C, RMDN1, RMI2

Column: 584604.f1.pdf-36-ESYT2
Genes (71): PTPDC1, MOCOS, ZNF573, ZCCHC24, RNF187, GOLGA1, BPGM, NTN5, CCDC40, KCNJ6, HAUS1, IDH1, STK16, SPRY1, ELL2, KIAA0319, EEIG1, ANTKMT, MRPS33, ZDHHC8, RWDD2A, FMO5, ZFYVE19, SNPH, SLC39A11, SLC7A11, NDST2, GLT8D1, PCYOX1, WNT5B, NMRK1, BTN3A2, SLC33A2, HLA-DMB, MTR, MIB1, ANAPC16, TBC1D14, CORO2A, PCP2, RARB, MPG, PLCXD3, CBR4, ACTA2, MUCL1, DPYSL2, SYNPO, MMP15, KCNQ3, THAP7, PLA2G4A, MRPS34, SYT13, TRAK2, CHURC1, GLRX, TBL1Y, OXLD1, PPA2, DSCC1, C1RL, RAB40B, CEP63, RCAN3, ZNF33A, ODAD4, SYNDIG1, POU4F1, FGG, RNF141

Column: 584604.f1.pdf-37-FAM129B
Genes (80): FILIP1, HPGD, MRNIP, MARCHF2, ALPK1, STARD8, PBXIP1, ANKRD29, ADAMTS9, ATP13A5, SLC35A5, DAG1, RHOBTB2, NHLRC3, ANKS4B, IFTAP, ARHGEF16, CAMK2D, RAP1GAP, KCNN4, ZNF302, BBS2, OCEL1, LIMD1, NR2F6, SNX18, HOXB8, RFXAP, SLITRK6, DRC10, TOP2B, GRB14, NAPEPLD, FAM161A, NBEAL2, FAN1, ANXA13, PTPN3, CCDC9B, C1orf35, XBP1, HOXB6, TARBP1, DOK4, ZNF605, LMO4, GPX8, ICAM3, MTIF3, FOXS1, CARF, ADCY9, DBT, BDKRB2, MAPDA, PTPN13, VPS36, ZYG11B, OPHN1, NOTCH4, HDAC4, TRAPPC11, TSKU, CEP250, CACNG6, ADD3, PDE5A, CTSL, KANK2, ST6GAL2, PRDM12, BIVM, TNS4, BRSK2, LRRK2, GNPTAB, RPH3AL, SLC7A2, NAV1, NEBL

Column: 584604.f1.pdf-38-BBX
Genes (76): SMAD6, ITPRIPL2, SLC17A3, MAGEA8, RFX2, CFAP43, CASP4, PABPC4L, TRIM65, CCDC92, KCTD21, CD86, FANCL, PRDM13, PSD, SKIC3, PCMTD2, CAMSAP1, C3AR1, CAVIN2, SMARCA2, MS4A10, TMEM62, ANKEF1, LETMD1, CREB3L2, IGFBP1, TMEM213, SDHAF3, MIPOL1, PPARGC1B, RSPO3, LGR4, SFRP1, EXO5, GPRIN3, FMNL3, PGM2L1, SLC35B3, ANO5, CHML, DECR2, LYSMD4, PRIMPOL, ANG, FLRT3, NDUFS2, CAD, EHBP1L1, PARD6A, ARGFX, NPM3, C12orf76, CETN3, NIBAN1, DDIT4, KLHL3, PLD1, MPHOSPH9, PIK3R1, NIN, C11orf86, RDH10, HMMR, IFT80, HPR, SLC10A4, SDS, THBD, TM4SF20, STN1, ATP11A, LRFN4, HLTF, RAB27B, PCDHB7

Column: 584604.f1.pdf-39-PODXL2
Genes (78): MMD, PHF11, ZNF248, SLC40A1, CCDC80, POGLUT2, BHLHE40, PLCE1, DCAF17, SESTD1, ORC1, SLC6A12, GMDS, ABCB9, SKAP1, C1QTNF6, PDGFRL, UGT1A8, FAM162A, THSD7A, PPM1M, MAP3K12, SYTL2, OAS1, RHOV, SCRN2, CUEDC2, SSPN, ARHGAP26, GABRB3, SPATA7, GDPD2, TMEM160, IL1R1, BTBD16, PIGW, FANCI, HYAL2, RHOQ, CD14, C11orf71, IFT81, LPGAT1, TC2N, PCLAF, PEX1, EHF, NNMT, AKR1B10, ANKMY2, EPHX1, GLE1, PPFIBP2, C19orf73, ITPR1, MAN1C1, RASGEF1A, AKR1B15, CXorf66, SCARA3, KLHL13, SOX21, C2CD5, HHAT, ADSS1, SLC25A28, PRKAR2B, SEMA3B, PON1, HSD11B1L, C1orf21, SLC46A3, MAN1A2, PCSK4, PTGFRN, PLCD4, PDE4B, SLC12A2

Column: 584604.f1.pdf-40-MATN2
Genes (79): ABHD17A, AP5M1, CYB5A, PDE1A, COQ8B, PRXL2A, MOSPD3, FGB, FAM131B, PRR3, TIMP4, OMA1, INO80B, SGCD, LAD1, SLC27A5, C20orf96, HNRNPA1, CAT, RAC3, PTGR1, TMT1A, IGBP1, TNFRSF21, GALNT12, CDK5, HYAL1, PPIL3, LRP4, CRYAB, C14orf132, DMTN, MRTFB, GPX2, CRYM, ABCC6, ROM1, KCNK3, SLC23A1, PEBP1, RILP, SLC26A9, AFG1L, KLHDC9, FRAS1, DBP, CNNM1, PIERCE1, SLC1A7, AKR1B1, UGT2B11, STAT1, ALDH5A1, MAGED1, DHCR7, FANK1, CA12, RSPH1, CD24, NOTCH3, ASIC1, TP63, ALDH7A1, VSTM2L, GTF2I, SPON2, SIDT1, GALNT11, ITGA11, CP, NOTCH2, DCDC2, GALM, LDLRAD4, CCDC89, TMEM74B, NTRK3, ATP8A1, MBOAT2

Column: 584604.f1.pdf-41-CCND3
Genes (79): PLD5, NAMPT, SLC25A10, RNF144B, THTPA, GGT5, ENTPD2, ASL, OSBPL9, RECQL4, MYD88, CGNL1, SUMF1, TLE2, TMEM141, ADPRHL1, LLGL2, VSIG10L, FH, FNTB, TRIM29, ABCD3, SLC29A4, ANXA6, CBLN2, NUP133, SLC1A1, KIF12, AOPEP, FUZ, IGFLR1, ASB9, ENPP1, SLFN11, GALNT16, CILK1, ACY1, FBN2, EML4, SLC25A29, GAMT, RAB26, DMRTC1, PLAT, RASSF5, NEURL2, FADS2, SNAP25, ZWINT, FGD5, CYBC1, DPYSL5, ERBB3, DDC, GHDC, TMEM97, SRD5A3, HSPB1, CCDC24, NDRG4, NECAB3, NCALD, SOX2, SLC5A11, PCDHB11, GFUS, GYG2, CRELD2, WDR54, KCTD17, PACSIN1, CAND2, DHFR, MRAP2, SLC44A3, HCFC1R1, BPHL, HSP90AA1, OTULINL

Column: 584604.f1.pdf-42-C19orf23
Genes (79): ETV2, SNX21, AREL1, ACCS, PLPPR3, LOC728392, GNAI2, SYBU, SFMBT2, CYB5D2, SELENOW, PECR, DHRS1, LIAT1, ZNF581, SYT11, PLSCR3, DEPP1, TMEM143, EEF2, SPIDR, FCRLB, PAPSS1, SEPTIN6, LDHD, MEIG1, MYO1F, TIAM1, RASSF4, DPYSL3, POP7, MED25, ZNF219, MAN2B2, GALNT4, AP4M1, PHTF1, SETBP1, LRRC8D, NDN, CDK5RAP3, PRRC1, MORC4, RNF125, CCDC106, RDX, PCOLCE, RAB37, IFT122, SETD9, HOXA13, CNPY4, ARMC7, PHKA2, CYP2U1, PHEX, USH1C, VASH2, TM4SF5, NFKBIZ, SUOX, LIG1, ZCWPW1, FGGY, HLF, PLCD1, KRT4, U2AF1, SLC4A11, NAGPA, CFAP206, ZNF691, ACAT2, TKFC, EIF2AK1, SLC60A1, SLCO2B1, HJURP, ABRAXAS1

Column: 584604.f1.pdf-43-THYN1
Genes (80): FAH, EXOC3L4, PLEKHG4, GCNT3, SGK2, PBLD, GDPGP1, AP1G2, TLE6, ADORA2B, NUDT18, PCYT2, PAFAH1B3, MAP2K6, NLE1, DRC12, GMPPA, FAAP100, C2CD4B, PTOV1, SYT12, RHPN1, USP9X, CIMAP1C, DZIP3, THRA, HSD17B4, EPHX2, SELENBP1, SKIDA1, FOXRED1, RIBC2, RITA1, APC2, PRKD1, CYP2S1, BAAT, UGT1A6, MAGED4B, SLC38A6, BCKDHB, PDLIM1, FDPS, FCGBP, SLC22A3, PLAAT4, CCDC34, TMEM37, LMNTD2, AGTRAP, TMEM80, NOA1, ADCK5, PON3, IFIT1, SIDT2, C3orf18, NAT1, GPR162, STAT4, KCTD18, CD99L2, KCNJ8, VASH1, CLDN2, TBXAS1, MYOM3, MYO3B, SYT3, KRTAP19-8, CCT3, PCSK1, MNS1, NTNG2, BRME1, BMP4, FNDC4, PEX11B, FBXO9, MAP4K2

Column: 584604.f1.pdf-44-SPDEF
Genes (78): TTC39C, BCAS1, ZNF575, NOVA1, B3GALT4, VPS33A, ARHGAP1, CALCOCO1, GCLC, BCL2L11, PRICKLE2, SLCO3A1, S1PR5, GATB, PCDHA4, KRT19, KIF26A, SOX4, CIPC, HSPA2, CDKN2A, MSH6, HMGB3, MREG, LRRC23, PCYOX1L, TMBIM4, ZFP69B, RSPH14, STOX2, MEX3B, AHSA1, RIMKLA, TOP6BL, MSRB1, BANK1, RRP36, VAV3, TRMT2A, BABAM2, RAD51D, DIS3L, SLC38A10, LRRC3, KCNMB4, SALL2, PTPN6, MAP2, GABRA5, EVC, SH3GLB2, DSP, TCF19, PGD, AMDHD2, AP2M1, WNT6, MAOA, APEX2, ZC4H2, MBD4, TMC5, MUS81, AFAP1L2, NDUFAF3, ECHDC2, GSR, ASRGL1, EME1, RAB15, UROS, IL22RA1, MEGF9, CDH1, KRT222, PRY2, CLDN3, DACT2

Column: 584604.f1.pdf-45-CAST
Genes (75): SHISA4, GGACT, CHRNB2, RPUSD4, ZG16B, ELP1, ALAD, PPP6R2, BAMBI, CYB5R2, PDK3, ZNF177, CACNB3, MAST3, GATM, WWOX, MCM4, TIMM13, ZNF74, ZNF32, TCF25, RNF213, METTL27, CCDC159, INTS3, KLHDC4, SNRNP25, GPR20, FBXO15, CLYBL, BCO1, PRAME, MXD4, PGAP3, ARMC9, ARHGEF9, PARP10, PPP6R1, CPLX2, POU2AF3, ADCY7, ZNF287, MID1, LRMDA, MYL5, NHERF1, FOXM1, PRR15L, SLC2A6, FBXO4, E2F2, TNNT1, TPGS2, RNF31, SNX22, IPO4, BRD3OS, ZNF879, MCM6, GSTO2, SCNN1A, DISP1, STARD7, SRSF12, MAPK12, DNAAF19, CA11, BATF3, PLCG1, ZDHHC6, B9D1, MMAB, AQP11, PEX10, MRPS27

Column: 584604.f1.pdf-46-ARRB1
Genes (70): RNASEL, FHOD3, ATP13A2, TEX19, ZNF114, CACYBP, C21orf58, SETMAR, FANCG, RASIP1, PGAP4, DQX1, CPT2, MRPL46, ZNF425, RWDD2B, SPOCD1, CEBPA, ALG1, RPA1, ADRA1D, VPS33B, C7orf25, FIBP, ANKRD16, GPANK1, PRKDC, SLX9, TMEM121, TRIP13, CIMAP1D, PARS2, NPRL3, IDNK, SHARPIN, THNSL1, MSTO1, SPRYD4, BRCC3, PRR20B, FAM114A2, URM1, MYBBP1A, KLLN, FBXL16, THOC3, PYCR3, POLR3H, IMPDH1, KCNH3, GPRIN2, PRXL2B, FXN, SLC35E3, WDR31, HECW1, ZNF792, FBXO16, GSC, FAM78B, SPATA4, PRR5, EXOSC3, IFT52, POLE2, KRTAP1-3, PSMD4, PARD6G, PSMC5, PAAF1

Column: 584604.f1.pdf-47-MYPOP
Genes (78): KRABD3, VPS35L, MROH7, B4GALNT1, NSDHL, ARHGEF10L, WASHC2C, ORC3, MRPL20, PLA2G2E, PGAP2, ACD, AVIL, MMACHC, AK8, POC1A, PSME3IP1, PAOX, EXOC4, OLFM1, MYBL2, KBTBD7, NELFCD, GNG2, PRODH, G6PD, GYS1, GMPS, MTHFD1, COMMD7, MYOM2, RNFT2, PGM2, CCDC125, SURF1, TET1, CDCA7L, PNPO, C17orf100, MYB, YPEL4, KPRP, ZNF324B, ZNF397, SEC14L4, B4GALT7, HOXC6, RCOR2, RNF222, SLC3A1, CDC123, PRMT7, SEPTIN5, GAREM1, MGAT3, HSPA8, ADPRH, GPS2, ANO7, ELAC1, MOCS1, KCTD14, APEX1, LRRIQ3, ANKAR, RTN4RL1, MAPKAPK3, TMEM86B, TP53I3, APBA2, ZNF703, IRF2BP2, GTF2A1, MCRS1, DDX28, PALM, RGS9BP, SRD5A1

Column: 584604.f1.pdf-48-LOC100129540
Genes (63): SURF2, CRYBG3, ZFHX4, GLUL, CLEC4M, RANBP17, OR10A6, SBK1, SYNGR4, CCT5, CYS1, RNF32, IL17RD, WDR77, IFT46, OR2M7, CYGB, RRP7A, GATA5, WDR4, HTR7, ACTMAP, SPMIP6, SFTPA2, PNMA5, DIRAS1, COASY, DLGAP1, EFNA4, CEP68, PFAS, CCDC169, CDH15, HSPA5, LRRN2, ACTR10, EGLN3, PNPLA4, LCE4A, BOK, PRKAR1B, CDK5R2, ACOT4, PCDHGB4, MPP2, TSC2, FAM120AOS, DBNL, FSCN1, FBXL8, SP110, ADSL, NADSYN1, LRRN3, JMJD4, MMP17, BTBD6, USP14, OR8B4, PPP1R3G, DNAJC30, MX1, RETREG1

Column: 584604.f1.pdf-49-FAM176B
Genes (64): CD79A, VPS52, PFN4, EAF2, RHBDL3, CCDC87, MVK, DNAJC14, DENND2D, STARD5, HOMEZ, SCNM1, CCDC102A, DNMT3B, FFAR4, FTSJ3, NOL12, PSMG1, LHX2, ZFP41, NOC4L, THOP1, ARMCX1, C2orf81, CFB, GJB2, COL10A1, STOX1, FBXW8, CCIN, ARL4D, SSC4D, FASN, HSPA1A, AIFM3, GPRIN1, GPRASP3, TBC1D9B, BDH2, PCDHGA2, ZNF70, GPRASP2, ZC3H4, ZBED2, AXIN2, HECTD3, ACLY, PLCG2, ARHGAP22, TTC12, GJD3, RAB11FIP4, ZNRF1, PRPF6, SPTBN2, TLR1, ZSCAN16, DBN1, ZNF19, KLHL35, KHK, RIMS3, PKN3, SFXN2

Column: 584604.f1.pdf-50-DNAH11
Genes (69): E2F1, OPLAH, CHMP6, GINS2, SMARCC2, DNA2, TSPAN33, CAMK2N2, GMPPB, HSP90AB1, OSGEP, KHDC1, GNG4, RMND1, CFAP410, NLRP2, ADGRA2, ALG12, SRSF8, MTARC1, GALNT10, TAAR9, THEM4, TMEM145, KAZALD1, IKBKE, ERP44, ACTRT3, NDRG2, RFC5, PDX1, B3GNT4, VWA5B2, CHAF1B, GALNT6, TTC39A, GINS3, ZNF189, CSRP2, CISH, DMAP1, RRM2, TCP1, GDAP1, STK36, TMEM63C, HSPA1B, PDCL2, SCAMP5, LGALS2, LRRC46, LAYN, GANC, SDF2L1, TELO2, CCDC3, CLIC3, ANXA9, ACAD9, G6PC1, TMEM177, STYXL1, RBM15B, SLC4A3, MINDY1, PRKCQ, PCDHB2, SLC30A3, REEP2

Column: 584604.f1.pdf-51-PRRT3
Genes (64): CES2, POLA2, CCNE2, LRBA, PIANP, TMEM144, TPCN2, PLEKHF1, TMEM45A, TAFA5, UCP2, MEIS3, ANGPTL2, IFIT2, TMT1B, MAGIX, CDPF1, CBLN3, NUP37, RTL8B, TSACC, PRDM4, CSKMT, SF3A3, SLC44A2, SH3PXD2B, HOXA6, USP40, DERA, PSKH1, NKAIN1, CCDC51, CACNA1H, ACP6, INVS, TMEM92, PCDHA3, IMP3, EFNB3, ZBED3, TM7SF2, HNRNPD, TMEM98, ZBTB37, FANCF, IFIT5, ANKS6, NEK9, SHF, ZNF205, PRODH2, CCL7, AGTPBP1, LOXL1, GID4, CELF6, KLHL12, F8A2, PAGR1, OSCAR, ZFP62, CLDN10, EXO1, PIP4K2B

Column: 584604.f1.pdf-52-MAP2K5
Genes (65): RERE, FAM43B, SYNJ2BP, ASB13, KYAT3, ADCY3, TCFL5, DCP1B, PITPNC1, WDSUB1, STEAP1, TCF3, GNAZ, NDUFB9, VPS13D, ATP6V1E2, ZDHHC4, GAB2, TSFM, DTD1, ARHGEF39, REEP4, PDCD5, F2RL2, PACS2, XRRA1, SLC16A13, ZC2HC1C, BHLHE23, CYREN, C15orf40, EID3, BRMS1, ZBED8, TRIM14, MRPL57, NLRX1, RIOX2, RNF144A, PDCD2, RIPOR1, RGS19, RGL1, TMEM69, METTL13, SYNC, OIP5, XK, EIF3F, DOLK, GTF3C2, HES6, PRSS36, PNMA2, C1orf74, MLYCD, ST6GAL1, ASB4, NDRG3, NECAB2, SLC30A6, HAUS6, HGH1, PLEKHA2, C17orf58

Column: 584604.f1.pdf-53-MANSC1
Genes (68): PTCD2, MYMK, SORBS3, TMEM260, RIOX1, KLHL31, LGALS3BP, TMEM169, RABL2A, TRIM34, OTX1, WASHC5, FAM50B, SMARCAL1, F8A1, KIAA1549, MOCS2, GTF2IRD1, SYNM, RGS14, AIMP2, EIF2B1, PRTFDC1, TRADD, CHTF18, ZNF497, NPEPL1, B3GALT6, LRFN3, BCAS3, PTPRS, DMAC2L, HSPA1L, LRRC20, ZNF232, MMAA, HS6ST1, EFCAB12, VPS29, RIMBP3, MRPL38, BRCA1, MSRB2, MRS2, OR6C2, PRELID2, DROSHA, PFKM, UBAC1, IMPACT, SETD6, DYNC2I2, DECR1, CCDC88C, LRP3, DGLUCY, PRIM1, RTL8A, MTMR4, CDX2, HENMT1, DTD2, STAT6, DGKA, DAB2, RBM45, RUNX3, SLC35E2B

Column: 584604.f1.pdf-54-SPATA6
Genes (78): MARVELD1, HVCN1, GYS2, ZNF485, MPI, FAM78A, GPS1, NTAN1, PRPSAP1, RNF43, IMPA2, PIR, MKS1, CSTPP1, RPUSD1, PSMB8, RPP40, POP4, ATP23, A4GALT, AKAP1, TRMT1L, PARN, ADAT3, EPN3, KCTD12, TMEM106C, POMT1, ZBTB45, NICN1, ZNF25, TSR3, GTF2E1, CPS1, CCDC71, POP5, TCEA2, TENT5A, MTNAP1, ZFP90, HLCS, MTRES1, PIGZ, EEF2K, RGS10, ZNF658, RASSF2, SCO2, NAPRT, SLC2A4RG, DOK1, PIK3R2, FABP5, TRIM27, SIRT3, CCDC6, MRPL55, CTPS2, SNAPIN, ZFAND4, THAP4, METTL26, ZNF362, CDC16, FZD1, ZNF174, INTS8, ZFPM1, SMO, ADAT1, ANAPC4, MUTYH, TCIRG1, PLCH1, CAVIN3, FARSB, RNF157, CTDSPL

Column: 584604.f1.pdf-55-ZNHIT2
Genes (75): CXXC1, USE1, F12, POLR2I, BCKDK, NIT1, CHST12, ZNF771, LARGE1, VDAC3, RBBP9, XRCC1, DDTL, CBR3, TBL3, UBE2D4, MUC5B, MYLK, THAP8, NSMCE1, ACADSB, AKR1C4, PTPN18, GSTA4, HPS6, TTL, ADD2, BDH1, NT5DC1, RARS2, EBF4, LIPE, TTLL6, TMEM150A, SEPHS2, NPDC1, JCAD, ARRDC1, HDLBP, FSD1, CYP17A1, RASSF10, ADISSP, NUBPL, ONECUT1, DOCK1, MIMS2, KLF17, ABCA3, SMARCD3, NREP, PNMA8A, TRPT1, MEX3A, CDC45, ACBD4, KIZ, MRPL40, ATPSCKMT, CLMB, PDE7B, ICE2, C9orf152, TUB, MRPL18, BLTP2, ZNRF3, NMRAL1, PALB2, BORCS5, SLX4IP, DCTPP1, MARCHF9, AGBL5, TBC1D2B

Column: 584604.f1.pdf-56-HYAL3
Genes (72): DZIP1, CYB561D2, AUTS2, RBKS, PHOSPHO2, ZNF688, MYO10, CCNB3, VIPAS39, TGFB1I1, HAGHL, TINAGL1, SIPA1L1, SGSM2, TMCC1, RPUSD2, DARS2, EMILIN1, MLPH, TMEM8B, RPGRIP1L, TIPE1, SNX29, ILDR1, EN2, ZBTB42, DTNBP1, PIGV, AMDHD1, PCDHB9, TIGD2, CPSF3, NPRL2, COQ4, ASS1, TBL1X, MEFV, PTDSS1, POLDIP2, IL4I1, PGP, TIGD5, CBX5, COLEC11, HAPLN2, RFXANK, SLFN5, RNF34, SENP8, ASPSCR1, NMI, EEF2KMT, EMILIN2, KRABD2, NHERF2, PTPRU, PCDHGA3, TPD52L1, APOL2, PFKL, FIG4, HERC6, NRG2, CISD3, UBE2L6, CCS, SHMT1, ZCCHC17, ATIC, TBCD, PDK2, LRFN1

Column: 584604.f1.pdf-57-LOC283174
Genes (65): ZC3H6, SCGB3A1, DET1, CASP6, FCSK, SYTL4, C6orf163, WDR81, TMEM102, NEIL2, APOL1, LRRC45, FAM131C, SSTR3, RAB3A, FERMT1, TTLL8, FAM86B1, FYCO1, UCP3, AMN, C20orf204, KCTD19, PFKFB1, GINS4, NCF2, ERICH5, CEBPD, TTC5, HSD17B7, HOXA7, HNRNPA1L2, EVX1, TDRD7, CDC42EP5, GALR3, PSMB9, SKIC8, MOCS3, FHL1, NHLRC1, BNIP3, BTC, UTS2R, WDR18, NCK2, CCDC122, RHBDL1, RAG1, SCLY, CCDC78, FAM124A, NAGK, LCMT2, PRMT2IP, LBX1, SNCB, AGGF1, ADAP2, DPEP3, PNMA6A, CARS2, PCSK1N, ELFN1, PELI3

Column: 584604.f1.pdf-58-POPDC3
Genes (80): PDE8B, SERGEF, MIF4GD, NELFE, MYO5C, OR5L2, KRTAP3-3, AMZ2, ARRB2, ZNF358, ACAA1, HR, ALDH16A1, WASHC3, GSDME, SLC27A2, SCN1B, WFS1, HADH, GGTLC1, MAPT, C4orf33, S1PR3, FAM13A, FRMD3, VMO1, HPDL, HEXD, SLC37A4, UBL7, POMGNT2, PLAAT3, KAT2A, CCNI, PTPRA, PJVK, KIF3C, UFSP1, NT5DC2, FCHO1, BBS9, RNASEH2A, NIPAL3, NIPSNAP1, CSK, TSEN54, PEBP4, LYRM9, HGSNAT, TPCN1, SARS2, MC1R, PREB, MYH10, RDM1, EPB41L4A, OAZ1, RECQL5, DOCK11, POLL, MAP6, PGLS, ACOX2, ST6GALNAC4, EVL, MLST8, NR2E3, TCHP, SDSL, LCMT1, S1PR4, PLD2, NR5A2, OASL, CPSF4, ANXA4, UBE2Q2, HES2, SARAF, TTLL1

Column: 584604.f1.pdf-59-CREB3L4
Genes (75): BRD3, ACOT13, DYRK4, MYO19, DPH5, CDON, CAPN5, ENTREP3, FAHD2A, SPATA20, HEXIM2, HS3ST1, HEXIM1, SRI, DEPTOR, SQOR, GALT, GSDMD, HAUS4, ATP7B, AMACR, RSPH3, MDP1, TACC2, ZNF395, CD44, DALRD3, DDIT4L, KBTBD3, PYROXD2, FECH, RSAD1, MSH2, FAM81A, RBL2, SNX7, RHOBTB1, PYGB, PHKB, EIF2B3, PDK4, ZMYND8, TWF2, RBBP7, MRPS26, AKR1C3, NIPSNAP3A, GARIN5A, FAM167A, ARSL, DTWD2, MEGF8, OSBPL7, PWP2, OSBPL1A, LFNG, SLC67A1, DEMA1, ATG4C, NXPE3, ZNF483, LDAF1, NPHP1, ZNF18, STEAP3, IMPDH2, LIMK1, LRRC73, ARHGAP44, PEX6, MAML3, FASTK, MTUS1, P2RY6, CNPY2

Column: 584604.f1.pdf-60-DGKG
Genes (76): LIPT2, HOXB5, PLPP6, TMEM117, ZNF133, RNF135, JUP, SLC7A7, ALDH3B1, NDUFV2, NT5M, PSD4, MVP, TST, VTI1B, ETHE1, AAAS, PBX1, LRRC75B, GGT1, CFAP298, TUBAL3, ZNF514, NARF, LTBP1, GALK1, NDUFB10, RPP25L, ZNF839, APBB1IP, LRRC37A3, CUL9, P3H3, PPOX, POLR3GL, MBOAT1, FHOD1, TAF6L, RAB3D, LXN, SLC52A3, PYGL, NSMCE4A, BCS1L, CYB561A3, HYKK, PYDC1, CXXC5, FAM120C, TBC1D22A, GLI4, NTHL1, BRAT1, FAM234A, ACACB, C11orf65, PALMD, TNS2, FAM185A, HOXB13, PDCD2L, MYG1, RNF130, ST3GAL2, RTEL1, EML3, DLL3, TEX264, MRPL24, MRI1, MYO15B, MON1A, CPOX, GNPAT, STAT2, MPST

Column: 584604.f1.pdf-61-ANKRD30A
Genes (75): THEM6, PHF14, LANCL1, C20orf141, DIXDC1, WNK1, CCR7, GOLGA3, VPS26B, BACE1, CBR1, ALDH3A2, LTA4H, SFXN3, TMEM116, ABCA7, TIMMDC1, HMBS, ZMYM3, NOL3, SPATA17, FZD3, ALKBH2, NEIL3, IER5L, C5orf58, CYB5B, ANKRD36B, TREX1, AKR1C1, MRPL17, HOXC4, TSHZ1, ETV6, HGD, ZNF618, ADCK2, FSAF1, HILPDA, LENG9, SMIM19, MLKL, SYT17, ZNF580, MAF1, RTKN, EBAG9, IFT172, DIPK1B, TBC1D16, ALX1, SSBP4, PCIF1, LPIN3, GOLGA5, SCARA5, NETO2, TRIM45, SPSB2, RRBP1, SPICE1, KRCC1, TAMM41, COL4A4, FGA, TBCK, SIPA1L2, SAMD11, GGTLC2, KRTAP19-2, QDPR, MAGEH1, SPATA21, BFSP1, FUT8

Column: 584604.f1.pdf-62-NEURL
Genes (58): PDGFD, NCDN, PAN2, NCMAP, C14orf93, ZNF512B, SIX1, RFX5, CPEB1, EFCAB11, DUSP19, TEDC2, GALNTL6, WDR41, SNX17, RTN4IP1, EVA1C, LCE1E, MIIP, PLSCR1, RILPL2, NCOA7, TGIF1, HSPA12A, RBFA, TEDC1, ARPC1B, CYTIP, BDKRB1, C17orf75, GATD3, ABHD15, RALGAPA2, PYCARD, EHMT2, SAC3D1, U2SURP, NAE1, GAL3ST1, DCLRE1A, NUDT22, HIRIP3, ZDHHC14, MAB21L2, TPRN, SLC4A4, BTBD8, SLC8B1, ATOH8, HDDC3, NOD1, ANGEL2, R3HDM2, BLOC1S5, SERPINB3, ATP1A2, GEMIN6, HOXD8

Column: 584604.f1.pdf-63-Genes
Genes (10): DDIT3, CXCL8, SERPINE1, GAPDH, HOXB13, FOXS1, MAFF, FOSB, SCARA5, DACT2
